Paper: PMC6395822
Gene lists read by software from the paper's tables and supplementary files (Rummagene). Names were converted to human gene symbols, whatever the organism studied; row order is not kept.

Column: 41598_2019_Article_39275.nxml--Unnamed_0
Caption: (PRDM14 and ZIC1) for cervical cancer detection in urine sediments. As shown in Table **2**  Overview of logistic regression results in urine sediments from cervical cancer patientsFAM19A4GHSRPHACTR3PRDM14SSTZIC1
Genes (6): GHSR, SST, PHACTR3, TAFA4, PRDM14, ZIC1
